Source: Rummagene, which extracts columns of genes from supplementary tables. Genes are given as human symbols even where the study used another organism, and not in the table's order.

Genes (265): AACS ABCA4 ACOT11 ACP3 ACSS1 ADGRL3 ADRB1 AGBL4 AGRP AICDA ALG10 ANHX ANKH ANKRD20A1 ANKRD30BL ANKRD31 ANO10 ARHGAP29 ARHGEF16 ARHGEF18 ARID5B BAGE BAGE5 BARX2 C10orf53 C11orf87 C16orf82 C21orf140 C5orf34 CALY CAMP CBLN2 CCT8L2 CDH4 CDK5RAP2 CENPU CNOT3 CNTN4 COL1A2 COL23A1 COL4A3 CT45A10 CWH43 CYP2C9 CYP2F1 CYP4F11 DCUN1D4 DDX18 DEFB109B DEFB115 DEFB124 DEFB125 DHRS7B DLX4 DMRT3 DNAJC25 DOK1 DPYSL2 DUOXA1 DUX4 DYNC2I1 EBF4 EHBP1 EMB EML1 EN2 EPHA3 FAM135B FAM90A7 FANCL FANK1 FERD3L FFAR4 FHIT FKTN FOXD4L3 FOXE3 FRG1 FRG2B FRG2C FRMD4B GAB4 GALNT9 GDF6 GPC1 GPR146 GPR52 GRP GSTCD HAND1 HCN1 HGH1 HLA-E HPSE2 HRNR ID4 IHH IL17REL IL7R IMPG1 IRF4 ITGB2 KCNJ18 KCNJ3 KDR KMT2C LILRA2 LMF1 LMX1B LRRC4C LTK MAGEA11 MAGEL2 MAP4K3 MAPK1 MBP MCCC2 MEI4 MSH2 MTAP MUC3A MYO16 NAMPT NBPF6 NCR2 NDUFAF1 NEUROG2 NIPA1 NKX2-5 NKX2-6 NKX2-8 NKX6-2 NPIPB4 NRCAM NRGN NRXN1 NTRK1 OAF OCLN OR10H4 OR11G2 OR11H1 OR11H12 OR2T1 OR2T2 OR4C3 OR4C46 OSR1 PADI4 PAX7 PDE10A PEG3 PHF14 PHLDA3 PHOX2B PIERCE2 PKP3 PLEKHG4B PLXNC1 POF1B POTEA PPIE PPM1F PPP6R3 PRAMEF18 PRICKLE1 PROS1 PRRT4 PSD2 PSPC1 PSTPIP2 PWP2 RABL2A RAD18 RAD54L RAI14 RAP1GDS1 RAX RBM5 REEP3 REEP4 RETN RGS10 RIPK4 RNASE10 RNF169 ROBO3 ROCK1 RPS6KC1 RSPO1 RYR2 SCAF4 SCFD2 SCN2B SDF2 SENP5 SEPTIN9 SKA1 SLC10A6 SLC26A7 SLC35B4 SLC6A3 SLC9C1 SLITRK1 SMKR1 SNCA SOX8 SPATA31A5 SPRY3 SPTLC1 SUDS3 TAF1B TARS3 TBX4 TEKT4 TIFAB TLX3 TMEM176B TNFRSF6B TNK2 TNXB TOP3B TP53TG3C TP53TG3D TPTE TRIM67 TSPY1 TSPY4 TTC34 TTC38 TTC6 TUBGCP5 TULP4 TWIST2 ULBP1 ULBP2 USP17L15 USP17L17 USP17L22 USP17L5 USP18 USP46 VAMP3 VIPR2 VPREB1 WAPL WNT6 WNT9B ZFP62 ZNF140 ZNF274 ZNF316 ZNF35 ZNF354C ZNF512 ZNF519 ZNF594 ZNF595 ZNF611 ZNF69 ZNF707 ZNF716 ZNF717 ZNF780B ZNF85
Column: 12915_2022_1324_MOESM8_ESM.xlsx-G-Genes-H3K27me3-mutnotWT-Gene_Name
Caption: 11240 sites of H3K27me3 not found in mutant cells, while the mutant had only 1**8**  Additional file 8: Table S4. ChIP-seq analysis demonstrates widespread loss of H3K27me3 in H3K27M mutant cells. (A) Numbers of peaks meeting each criterion, (B) all peaks obtained in either H3K27M mutant or WT cells, and those peaks that were unique (non-intersecting) between the two sample types. (C) Genes associated with H3K27me3 peaks that were unique to the WT sample. (D-F) GO terms associated with genes that were unique to the WT sample. (G) Genes associated with H3K27me3 peaks that were unique to the H3K27M mutant sample. (H-J) GO terms associated with genes that were unique to the mutant sample

Genes (75): ABCA4 ACOT11 ADRB1 AGBL4 AGRP AICDA ALG10 ANKH ANO10 ARHGEF16 CALY CCT8L2 COL1A2 COL4A3 CYP4F11 DCUN1D4 DEFB109B DPYSL2 EPHA3 FANCL FFAR4 FHIT GPC1 GPR52 HAND1 HCN1 HLA-E HPSE2 IHH IL17REL IMPG1 ITGB2 KCNJ3 KDR KMT2C MAPK1 MCCC2 MSH2 MTAP NEUROG2 NRCAM NRXN1 NTRK1 OR10H4 PADI4 PHF14 PHLDA3 PKP3 PLXNC1 PPIE PPM1F PPP6R3 PROS1 RAD18 RNASE10 RNF169 ROCK1 RYR2 SCAF4 SCN2B SENP5 SLC10A6 SLC26A7 SLC35B4 SLC6A3 SLC9C1 SNCA SPTLC1 SUDS3 TAF1B TNK2 TPTE TUBGCP5 VAMP3 VIPR2
Column: 12915_2022_1324_MOESM8_ESM.xlsx-I-GO_MolFxn-H3K27me3-mutnotWT-Genes

Genes (103): ADGRL1 AHSP APH1A ARR3 ARRB2 ATP8A2 C19orf81 C3 CD33 CD70 CDK5R2 CERS4 CFAP44 CFDP1 CNOT6 COPZ1 CXCL5 CYSTM1 DEFA3 DSCAM DYRK1A EIF2AK4 ELK3 EML3 EMP2 ENTREP1 EPPK1 FBXO39 FBXW7 GABRB2 GPR32 H1-2 HEATR5A HOXC10 HOXC11 HOXC12 HOXC13 HS3ST5 HSP90AA1 HYDIN IGLON5 ITGAM JAKMIP1 JAKMIP2 JARID2 JOSD2 LMNB1 LRRC4B LTBP1 MACC1 MAGEE1 MAJIN MLF2 MROH1 NBPF14 NET1 NKX6-1 NLGN4Y NR4A2 NSF PADI1 PLEKHM3 POLE POR PPP1R3G PPP1R7 PTK2 PUF60 RACGAP1 RAI1 RMI2 RPL27A RPL41 RRAGC SCRIB SF3A3 SHANK1 SIRT2 SIX6 SLC17A7 SLC25A21 SNED1 SPTB SRXN1 STK32A TBX22 TECPR1 TET1 TMEM94 TNFSF9 TNKS TOGARAM2 TOMM7 TUBB4A UNC13C VPS37B VSIG10L WNT10A WNT3 YAP1 ZFP42 ZIC4 ZNF718
Column: 12915_2022_1324_MOESM9_ESM.xlsx-A-Peak_mutd0vswtd0_gain-Gene_Name
Caption: bodies or non-gene bodies (e.g., promoters and intergenic regions; Fig. 6C, D, Additional file **9**)  Additional file 9: Table S5. Analysis of differential DNA methylation in H3K27M mutant versus WT cells. (A) DNA methylation peaks gained in the H3K27M mutant versus WT samples at day 0. (B-D) GO terms associated with day 0 H3K27M mutant gained peak-associated genes. (E) DNA methylation peaks lost in the mutant vs WT samples at day 0. (F-H) GO terms associated with day 0 mutant lost peak-associated genes. (I) DNA methylation peaks gained in the mutant vs WT samples at day 5. (J-L) GO terms associated with day 5 mutant gained peak-associated genes. (M) DNA methylation peaks lost in the mutant vs WT samples at day 5. (N-P) GO terms associated with day 5 mutant lost peak-associated genes

Genes (43): APH1A ATP8A2 CD70 CDK5R2 CERS4 CNOT6 CXCL5 DSCAM DYRK1A EIF2AK4 ELK3 EPPK1 FBXW7 GABRB2 GPR32 HS3ST5 HSP90AA1 ITGAM JAKMIP1 JARID2 JOSD2 LTBP1 NLGN4Y NR4A2 NSF PADI1 POLE POR PPP1R3G PPP1R7 PTK2 RACGAP1 RPL41 RRAGC SHANK1 SIRT2 SLC17A7 SLC25A21 SNED1 SPTB TECPR1 TET1 TNFSF9
Column: 12915_2022_1324_MOESM9_ESM.xlsx-C-GO_Mol_Fxn_mutd0vswtd0_gain-Genes

Genes (118): A1CF ACSS1 ADGRA2 AGO3 AMBRA1 ANKRD30BL ARHGAP35 ARIH1 ARMCX1 ATG16L1 C6orf52 CACNA1B CACNA2D4 CALCB CARD14 CCM2 CDH4 CELSR1 CLASP1 COBL CORO6 CSNK1A1 CYP26A1 DEGS2 DOK1 DRD2 DSCAML1 EBF1 EPHA4 EPHB3 FAM163A FASTK FLI1 FNDC3B FOXC1 FOXF2 FRMD4B GATA5 GDF6 GDF7 GP5 GPR101 GPR39 HDLBP HS3ST6 HYDIN IMPDH2 INS-IGF2 IPO8 IRX1 IRX2 IRX6 ITGB4 KCNA4 KCP KDELR3 KLC1 LHX3 LRRK1 MACROD1 MAFB MLC1 MROH2A MT1M MYOM2 NCKAP5 NCR2 NEURL1B NFIC NKX2-5 NUP58 OSR1 PACS1 PAX5 PDE10A PIGX PIK3CB PITX2 PPP1R7 PRDM16 PRKAR1B PRTN3 PTPRN2 PXDN RGS14 RIMBP2 RIPOR1 RNF121 RNF130 RPN2 RPS6KA2 RTN4RL1 RUFY1 SAMD11 SDHB SEMA5B SEMA7A SLC6A5 SLC9A3 SLITRK1 SMIM11 SORCS3 SOX10 SUFU SYNE3 TBX1 TBX4 TH TMEM175 TMEM255B TRMT1 TTC28 TTC38 UBE2I UNCX XPO7 ZFPM1 ZNF536
Column: 12915_2022_1324_MOESM9_ESM.xlsx-E-Peak_mutd0vswtd0loss-Gene_Name

Genes (44): ACSS1 AGO3 ARIH1 CACNA1B CALCB CARD14 CDH4 CLASP1 COBL CYP26A1 DRD2 DSCAML1 EPHA4 FOXC1 HS3ST6 IMPDH2 ITGB4 KCNA4 KDELR3 KLC1 LRRK1 MACROD1 NUP58 PIK3CB PPP1R7 PRDM16 PRKAR1B PRTN3 PTPRN2 PXDN RGS14 RPN2 RPS6KA2 RUFY1 SDHB SLC6A5 SLC9A3 SORCS3 SYNE3 TH TMEM175 TRMT1 UBE2I XPO7
Column: 12915_2022_1324_MOESM9_ESM.xlsx-G-GO_Mol_Fxn_mutd0vswtd0loss-Genes

Genes (32): ACSS1 AGO3 AMBRA1 ARIH1 ATG16L1 CACNA2D4 CDH4 CLASP1 COBL CSNK1A1 DRD2 FRMD4B IMPDH2 ITGB4 KCNA4 KDELR3 MLC1 NEURL1B PPP1R7 PRTN3 PTPRN2 RGS14 RIPOR1 RTN4RL1 SDHB SLC6A5 SLC9A3 SLITRK1 SORCS3 SYNE3 TH TMEM175
Column: 12915_2022_1324_MOESM9_ESM.xlsx-H-GO_Cell_Cmp-mutd0vswtd0loss-Genes

Genes (513): ABCB1 ABCC10 ABCG2 ACADS ACIN1 ADAM19 ADAMTS1 ADAT2 ADD3 ADGRB3 ADGRL1 AGGF1 AGL AGO2 AGR2 AHSP AIRIM AKNA ANKFN1 ANKHD1 APH1A ARHGAP27 ARHGAP29 ARHGEF28 ARHGEF3 ARID1A ARL4A ARR3 ARRB2 ASIC2 ATAD5 ATP13A4 ATP6V0A1 ATXN1 AUTS2 B3GALT4 BAIAP2L1 BAZ2A BCAP31 BCL2 BICRAL BMP7 BRAF BRCA1 BRI3 BRIP1 BTNL9 C17orf107 C19orf81 C1S C3 CACNA1A CAMKMT CAMSAP3 CAMTA2 CCDC177 CCDC186 CCDC200 CCDC3 CCNG1 CCNT1 CCR4 CD177 CD33 CD70 CD83 CDC14B CDC42EP4 CDH13 CDH4 CDK5R2 CEACAM8 CEBPZOS CECR2 CERS4 CFAP298 CFAP44 CFAP58 CFDP1 CFLAR CHCHD5 CHMP4C CHST11 CHURC1-FNTB CLIC4 CLK2 CLTCL1 CLXN CMIP CMKLR1 CNOT6 CNTNAP3B COL23A1 COL3A1 COL6A2 COPZ1 COX5A CPD CRIPTO CSMD3 CT55 CTBP2 CTNNA3 CXCL5 CYP4B1 CYP4F12 CYSTM1 DAGLA DBT DBX1 DCLK1 DDB2 DEDD2 DENND1C DENND5B DIP2C DISP2 DISP3 DMRT2 DNAH2 DNAJB6 DNAJC7 DOCK1 DOK5 DPEP1 DPY19L2 DRC1 DRC8 DSCAM DYNC1LI1 DYRK1A EDEM3 EDIL3 EDN1 EIF2AK4 EIF4E2 ELK3 ELN EML3 ENO4 ENSA ENTREP1 EOMES EPPK1 ERGIC3 ERP27 ERP44 ESR1 ETAA1 EWSR1 EZH2 FAF1 FAM117B FAM135B FAM168A FAM174A FAM228B FBXL13 FBXO33 FBXO39 FBXO42 FBXW7 FCGR1A FDFT1 FGFR2 FHIT FHOD1 FLT4 FOSB FOXK1 FXYD5 GABPB2 GALNT3 GALNT7 GALNT8 GALNTL6 GANAB GMFG GPR12 GPR32 GPX6 GRAMD4 GREB1 GRIK2 GRIK5 GSK3A GULP1 H2BC14 H3C6 H4C15 H4C5 H4C6 H4C8 HACL2 HAUS2 HEATR5A HES7 HFM1 HMX1 HMX2 HNRNPF HNRNPH1 HOMER1 HOOK3 HOXA10 HOXA13 HOXC10 HOXC11 HOXC13 HOXC4 HOXC8 HS2ST1 HS3ST5 HSBP1 HSD17B4 HSP90AA1 HSPA4L HTR1B HYDIN HYLS1 ICA1L ID4 IFITM1 IFITM2 IFITM3 IFT22 IGLON5 IL1RAP IQCH IRF2BPL IRX2 IRX4 ISM2 ISY1-RAB43 JADE3 JAKMIP2 JUP KCNH7 KCNK9 KDM4C KGD4 KHDRBS3 KIDINS220 KIRREL3 KLK10 KLK13 KMT2C KRT38 LDHC LEKR1 LHFPL3 LMNB1 LMO1 LRFN5 LRMDA LRRC4B LRRC4C LSAMP LSM2 LTBP1 M6PR MAGEE1 MAGEH1 MAGI3 MAL MALT1 MAML3 MAN1A1 MAP3K12 MAP3K13 MARCKS MAST2 MECOM MED23 MEIOSIN MLF2 MNAT1 MORF4L2 MPPED2 MROH1 MSH2 MTERF1 MTMR4 MYBPC2 MYH14 MYL12A MYO6 MYO7A NAB1 NBEA NBPF14 NBPF15 NEFL NEGR1 NEMP1 NID1 NKX6-1 NLGN4Y NLRP12 NOC3L NPM2 NR4A2 NSF NSFL1C NUDT2 NXT1 OBI1 ONECUT1 ONECUT2 OPA3 OPRD1 OR2L13 OSBPL8 PADI1 PAFAH1B3 PALB2 PAX7 PCCA PCDH11Y PCNX2 PDLIM5 PDZD4 PGLYRP2 PHC1 PHLDA3 PI4KB PIF1 PIGX PIP4K2A PITPNM2 PKIB PKLR PLCB1 PLCL1 PLD5 POFUT3 POLR2A POTEA POU4F2 PPP1R7 PRCP PRDM14 PREX1 PRKG2 PRODH PROK2 PROS1 PRRC2B PSMD7 PTGFR PTH2R PTPN21 PUF60 PVALB QKI RACGAP1 RAD51C RAF1 RALGAPA2 RAP2A RB1 RBFOX1 RBFOX3 RBMS3 RBMY1E RERE RGS18 RIGI RIPK4 RND2 RNF180 RP1 RPL10 RPL28 RPL37 RPL41 RRAGA RRAGC RRAS S100A10 SCAF11 SCAI SCNN1A SCRIB SEMA3D SEPTIN3 SERINC2 SF3A3 SGCD SH2D3A SH3PXD2A SH3TC2 SH3YL1 SHANK1 SHANK2 SHC2 SHISA3 SHROOM3 SIGLEC10 SIGLEC7 SIX6 SLC17A7 SLC22A10 SLC25A21 SLC35D3 SLC44A3 SLC6A15 SLC9C1 SMYD3 SNED1 SOX5 SP5 SP8 SPATA6L SPEN SPIDR SPMIP7 SPRY2 SPTB SPTBN4 SPTLC2 SRBD1 SRGAP2B SRPK2 ST14 STAT5B STK11 STK32A STMN1 STX4 SUN2 TARBP1 TBC1D20 TBC1D30 TBX22 TCF24 TCHH TCHHL1 TCTA TDP1 TECPR1 TEKT1 THADA TMBIM6 TMEM114 TMEM64 TNFRSF14 TNFRSF19 TNFSF9 TNKS TOMM7 TP53 TRABD2B TRAPPC9 TRHR TSHZ2 TSPEAR TUBB4A TUBB6 TUBG2 TUT4 U2AF2 UBE2E3 UCHL1 UNC13A UNC13C USP3 USP39 USP48 UTF1 VARS1 VPS37B VSIG10L WDHD1 WDPCP WDR12 WFS1 WLS WNT10A WNT3 XKR6 YAP1 ZBTB45 ZCCHC14 ZMPSTE24 ZNF117 ZNF184 ZNF213 ZNF215 ZNF236 ZNF263 ZNF311 ZNF322 ZNF432 ZNF439 ZNF486 ZNF528 ZNF536 ZNF551 ZNF572 ZNF574 ZNF675 ZNF718 ZNF736 ZNF761 ZNF763 ZNF771 ZNF850 ZNF875 ZNF878 ZNF90 ZPLD1 ZSWIM5
Column: 12915_2022_1324_MOESM9_ESM.xlsx-I-Peaks-mutd5vswtd5gain-Gene_Name

Genes (639): A1CF ABR ACKR3 ACOX3 ACOXL ACSF3 ACSS1 ACTA1 ADAM12 ADAMTSL2 ADAP1 ADARB2 ADCY9 ADGRA2 ADGRB1 ADGRG1 ADGRG3 ADIPOR2 ADRA1A ADRA1D ADRA2C AFF4 AFG1L AFG2B AGO3 AHNAK AKAP12 ALX4 AMBRA1 AMER3 AMZ1 ANGPTL2 ANKRD30BL ANO1 ANO7 ANXA8L1 AP5Z1 APC2 ARHGAP35 ARHGEF25 ARHGEF37 ARHGEF4 ARIH1 ARMCX1 ASPNAT ASS1 ATG16L1 ATOH8 ATP10A ATP11A ATP2B2 ATP8B3 ATRNL1 AVEN B4GALNT3 BAGE BAIAP2 BAIAP2L1 BAIAP3 BARHL1 BARX1 BEAN1 BMP1 BOP1 C1orf159 C3 CA5A CACNA1B CACNA1H CACNA2D4 CALCB CAMK2B CAMK2G CAMTA1 CARD11 CARD14 CASP14 CASZ1 CAV3 CBLN1 CBX1 CCDC144A CCDC42 CCDC66 CCDC7 CCDC78 CCL17 CCM2 CCT3 CD151 CD207 CDA CDH3 CDH4 CDK14 CDYL2 CECR2 CELSR1 CEP43 CEP63 CFAP221 CFAP74 CFAP77 CHCHD6 CHD3 CHFR CHIT1 CHST1 CHST12 CHST13 CIMIP6 CLASP1 CLDN23 CLEC3B CLMN CLPTM1L CLUH CLXN CNGA3 CNNM2 CNOT2 CNOT6 CNPY1 CNTN3 COBL COL23A1 COL6A2 COMMD5 CPEB1 CPLX1 CPT1A CPXM1 CRIP2 CROCC CRTC1 CRYBA2 CSNK1A1 CTU1 CYP26A1 CYP26C1 CYP2E1 CYTH4 CYTL1 DDX46 DEGS2 DGKD DGKQ DHRS4 DLK1 DLX3 DMBX1 DMRT3 DMTN DMXL2 DNAH17 DNAI2 DNAJC7 DOK1 DOK2 DRD4 DSCAML1 DTX3 DUSP8 DYNC1H1 EBF1 EBF2 EBF4 EBI3 ECRG4 EDN3 EDRF1 EEFSEC EFCAB6 EFCC1 EFTUD2 ELFN2 ELMO3 EMC8 EN2 ENTREP2 EPG5 EPHB3 EPPK1 ERG ERICH1 ESYT2 ETFB ETV7 EVI5L EVX1 FAF1 FAM107A FAM110A FAM163A FAM193A FAM53A FANCA FARP2 FASTK FBLN7 FBXO25 FBXO46 FGD3 FGF17 FGF3 FGFR3 FHIP2B FLAD1 FLI1 FNDC3B FOXC1 FOXC2 FOXE1 FRG1 FRMD4A FRMD4B GABBR2 GALR2 GARNL3 GARRE1 GAS2L3 GATA5 GBX1 GBX2 GCM2 GDF6 GDF7 GMDS GMPPA GMPR GNB1 GOLGA1 GOLGA3 GP5 GPR101 GPR156 GPR78 GREM2 GRID1 GRK5 GRM1 H6PD HAND1 HAND2 HDAC10 HDAC4 HDLBP HES4 HIGD1B HLA-E HMX1 HNF1B HPSE2 HRH1 HS1BP3 HS3ST6 HSD17B3 HTR3B HTRA1 HYDIN ICMT IDUA IGSF9B IL1RAPL2 INHBB INPP5A INS-IGF2 IQANK1 IQCE IRX1 IRX2 IRX4 IRX5 IRX6 ITGB4 ITPR3 KCNA2 KCNA4 KCNAB2 KCNC1 KCNE4 KCNH3 KCNIP4 KCP KDELR3 KDM5A KIDINS220 KIFC2 KIRREL3 KLC1 KRT77 KRT78 KSR2 LARP4B LCNL1 LGI3 LGMN LHX3 LIG3 LIMS2 LLGL2 LMBR1 LMTK2 LMX1B LNX2 LOXL3 LSM14A LSM14B LSP1 LUC7L MACROD1 MAFB MAP2K1 MAP3K15 MAPK8 MAPKBP1 MATK MAU2 MC5R MCF2L MCTP1 MED27 MEGF6 MEIOSIN MESP1 MGAT4D MGAT5B MGMT MICALL2 MKS1 MLC1 MMD2 MMEL1 MMP2 MOK MOV10L1 MROH1 MROH2A MSX1 MT1B MT1F MT1G MT1H MT1M MTHFSD MX1 MYO1D MYRF MYT1 MYT1L NACC1 NACC2 NAV2 NBEAL1 NCKAP1L NCOR2 NCR2 NECAB2 NEURL1 NEURL1B NFASC NFATC1 NFE2L1 NFIC NFIX NIPAL2 NKX2-5 NKX2-6 NKX6-2 NOL3 NOS1 NOTCH1 NPEPPS NPR3 NR2F2 NRGN NSF NTHL1 NTNG2 NTRK1 NUDT14 NUP210 NUP214 NUP58 OCA2 ODC1 ONECUT3 OSBPL5 OSR1 PACS1 PACS2 PACSIN1 PANX3 PAPPA PARD3B PARP10 PAX5 PAX7 PCBD2 PCBP3 PCDH19 PCDHA1 PCNT PDCD1 PDCD10 PDE10A PDE1B PDE4DIP PDE9A PDPK1 PDXK PEAK3 PERM1 PHKA1 PI4KA PIAS1 PIEZO2 PIGX PIK3CB PIK3R5 PITX1 PITX2 PKDREJ PLCH2 PLEC PLEKHG4B PLEKHG5 PLGLB1 PLPPR1 POC1A PODXL2 POFUT3 POLE POLR3H PPP1R16A PPP1R7 PPP2R2C PPP2R5C PPP3CB PPP6R2 PRDM16 PRELID2 PRKCZ PRPSAP1 PRSS50 PRTN3 PTF1A PTPN20 PTPRN2 RAB11FIP2 RAPGEF4 RASGEF1A RASGEF1C RBFOX3 RER1 RFX4 RGPD3 RGS14 RHBDF2 RHEB RIMBP2 RIMBP3B RIMS4 RIPOR1 RLF RNF121 RNF130 RNF151 RNF214 ROBO3 RPN2 RPS6KA2 RTN4RL1 RXRA SAMD11 SBF1 SBNO1 SCAI SCARB1 SCFD2 SCGB2A2 SCRT1 SDHB SDK1 SEC14L1 SEC61G SEMA7A SETBP1 SFI1 SFRP1 SFT2D3 SFTPC SH2D4B SHANK2 SHH SIGLEC9 SIM1 SIX3 SKAP1 SLC16A10 SLC25A21 SLC25A37 SLC26A1 SLC2A9 SLC39A11 SLC68A1 SLC6A5 SLC7A6 SLC9A3 SLCO2B1 SLCO4A1 SLIRP SLITRK1 SMIM11 SMIM35 SMOC2 SNAPC4 SNX11 SNX29 SORBS1 SORBS2 SORCS2 SORCS3 SOX14 SOX7 SPATA33 SPATC1 SPATS2 SPEG SPINDOC SPRY3 SRCIN1 STAP2 SUFU SYN3 SYNE3 SYNE4 TAC4 TACC1 TACC3 TAF1B TAF4 TAFA5 TARS3 TBC1D22A TBC1D28 TBC1D2B TBL1XR1 TBL3 TBX1 TBX3 TBX4 TBX5 TBXA2R TECPR2 TEX22 TFAP2C TFCP2L1 TFDP1 TH TLE4 TLE6 TLL1 TLX1 TLX2 TLX3 TMED3 TMEM108 TMEM132D TMEM174 TMEM176B TMEM179 TMEM239 TMEM255B TMTC1 TNR TNRC18 TNRC6B TPCN1 TPRA1 TRABD2B TRAPPC9 TRIM65 TRIOBP TRMT1 TSPEAR TTC33 TTC38 TTLL8 TUBGCP6 UAP1L1 UBE2B UBE3C ULBP1 UNC45B UNC79 UNCX UNKL USH1C USP54 UVRAG VAV2 VPS53 VSIG2 VSTM2B WBP1L WDR11 WDR12 WNT10A WNT3 WNT3A WNT7A WRAP73 WWP2 XPO4 XPO7 ZBTB44 ZDHHC11 ZDHHC14 ZDHHC8 ZFAND3 ZFPM1 ZIC4 ZNF132 ZNF280B ZNF385C ZNF467 ZNF518B ZNF536 ZNF675 ZNF681 ZNF683 ZNF696 ZNF746 ZNF766 ZNF777 ZNF778 ZNF891 ZWILCH
Column: 12915_2022_1324_MOESM9_ESM.xlsx-M-Peaks-mutd5vswtday5loss-Gene_Name

Genes (91): ABCA4 ACTB AFP ALOX15 BMP10 CABP7 CD44 CDH20 CDH5 CDH9 CDX2 CLDN1 COL2A1 COLEC10 CPLX2 CTCF CXCL5 DMBX1 DNMT3B DRD4 ELAVL3 EN1 EOMES EP300 ESM1 FCN3 FGF4 FOXA1 FOXA2 FOXF1 FOXP2 GATA4 GATA6 GDF3 HAND1 HAND2 HESX1 HEY1 HHEX HNF1B HNF4A HOPX IDO1 IL6ST JARID2 KLF5 LCK LEFTY1 LEFTY2 LMX1A MAP2 MYC MYO3B NANOG NKX2-5 NODAL NOS2 NPPB NR2F2 NR5A2 NSG2 ODAM OLFM3 PAPLN PAX3 PAX6 PDGFRA PHOX2B PLVAP POU3F3 POU4F1 POU5F1 PRDM1 PRKCA PTHLH RGS4 RXRG SDC2 SMAD1 SNAI2 SOX1 SOX17 SOX2 SST TBX3 TBXT TM4SF1 TRIM22 TRPM8 WNT1 ZBTB16
Column: 12915_2022_1324_MOESM2_ESM.xlsx-Scorecard_CT_values-Fig_3C-D-Unnamed_0
Caption: The H3K**2**  Additional file 2: Table S1. Biological replicates and clonal lines used. (A) Biological replicate experiments performed, and clones used for each biological replicate experiment are shown. Results obtained for the wild type (WT) H1 hESC line were compared with at least two different clonal H1 derivatives with CRISPR-mediated introduction of the H3K27M mutation, across 3-6 biological replicate experiments, except for ChIP-seq, which involved H3K27M clone 1 versus WT comparisons. (B) ELDA assay: biological replicate experiments performed, and clones used for each biological replicate experiment as well as individual data values are shown. (C) Titer-Glo assay: biological replicate experiments performed, and clones used for each biological replicate experiment as well as individual data values are shown. (D-L) Protein assay: biological replicate experiments performed, and clones used for each biological replicate experiment as well as individual data values are shown. (M-O) Scorecard assay: biological replicate experiments performed, and clones used for each biological replicate experiment as well as individual data values are shown. (P) RT-qPCR assay: biological replicate experiments performed, and clones used for each biological replicate experiment as well as individual data values are shown. (Q) Positive and negative control primer pairs used for DNA methylation analysis

Genes (84): ABCA4 AFP ALOX15 BMP10 CABP7 CDH20 CDH5 CDH9 CDX2 CLDN1 COL2A1 COLEC10 CPLX2 CXCL5 DMBX1 DNMT3B DRD4 ELAVL3 EN1 EOMES ESM1 FCN3 FGF4 FOXA1 FOXA2 FOXF1 FOXP2 GATA4 GATA6 GDF3 HAND1 HAND2 HESX1 HEY1 HHEX HNF1B HNF4A HOPX IDO1 IL6ST KLF5 LCK LEFTY1 LEFTY2 LMX1A MAP2 MYO3B NANOG NKX2-5 NODAL NOS2 NPPB NR2F2 NR5A2 NSG2 ODAM OLFM3 PAPLN PAX3 PAX6 PDGFRA PHOX2B PLVAP POU3F3 POU4F1 POU5F1 PRDM1 PRKCA PTHLH RGS4 RXRG SDC2 SNAI2 SOX1 SOX17 SOX2 SST TBX3 TBXT TM4SF1 TRIM22 TRPM8 WNT1 ZBTB16
Column: 12915_2022_1324_MOESM2_ESM.xlsx-Scorecard_Fold_Change-Fig_3C-D-Unnamed_0

Genes (137): ACOXL ADORA1 AHNAK ALX1 ANXA5 ARL8A ARMCX1 ARPC5 ASTN2 ATAD2 ATG16L1 BAIAP2 BCL6 BEND6 BNC1 BTG3 C2CD4C CACNA1G CACNA1H CALD1 CAST CCDC50 CD44 CD82 CERK CFL2 CHD3 CHN2 CLVS2 COMMD3 CPEB1 CREB5 CSF1 CYP26A1 DAAM2 DCHS1 DENND1C DIRAS2 DIRAS3 DKK2 DLC1 DLK1 DRD2 DTX3 EBF3 EFR3B EXO1 FST GALE GAS2L3 GLTPD2 GNB4 GPC6 GRIA1 H1-0 HEY1 HOMER2 IGSF11 IRAK1 ISL1 JPH2 KCNJ8 KIFC2 KLHDC1 KRT17 L1CAM LIN7A LOXL4 MAMDC2 MAP3K12 MAP3K20 MAP4K4 MBOAT2 MCTP1 MED8 MKNK2 NACC1 NCKAP5 NFIC NFKBIZ NKX6-2 NOS1AP NPR1 NR2F2 ORAI2 PBX3 PBX4 PCDHB14 PCDHB5 PCGF5 PDE10A PDLIM3 PGAP3 PID1 PLTP PPP1R9A PPP2R2C PRMT8 PTPN21 RACGAP1 RAP1A RAP2A RAPGEF4 RASSF1 REEP1 RFX4 RGS5 SERPINE1 SFRP1 SH3GLB1 SH3TC1 SHANK2 SLC32A1 SORCS1 SOX3 SP140L SPSB1 ST8SIA1 STAT3 STK32B SYTL2 TAF1A TLNRD1 TMSB15A TNFRSF19 TNFSF4 TOX3 TSEN15 TTLL6 UBE2E3 USH2A VAT1L VGLL3 WDR72 WIPF1 WNT5A ZNF528
Column: 12915_2022_1324_MOESM12_ESM.xlsx-Common_Genes_List-Genes_139
Caption: included cAMP signaling pathway, synapse organization and assembly, and epithelial mesenchymal transition (Additional file **12**)  Additional file 12: Table S8. Concordance in gene expression patterns between our human embryonic stem cells with H3K27M mutation and DIPG tumors involving H3K27M mutation. (A) Pathway enrichment analysis for concordant differentially regulated genes in H3K27M versus WT cells at day 5 and DIPG tumor versus normal brain tissue samples. (B) List of concordant differentially regulated genes (139 genes) in H3K27M versus WT cells at day 5 and DIPG tumor versus normal brain tissue samples

Genes (408): ABLIM1 ACCS ACOXL ACSL3 ADAM23 ADAMTS17 ADGRB1 ADGRE5 ADGRL1 ADI1 ADSS1 AGBL2 AGBL4 AGMO AJM1 ALG11 ALKBH7 ALX4 ANKRD50 AOX1 APLP2 ASIC2 ASL ASTN2 ATF7IP2 ATP6V1A ATP6V1F AVPR1A B3GAT2 BANK1 BCL2L1 BHMT C16orf89 C1QTNF4 C2orf15 CA11 CACNA1G CACNA1H CACNB1 CAMK4 CAMKMT CAPS CAPS2 CBLN2 CCDC80 CDC42EP3 CDC6 CDH15 CDH22 CDYL2 CELF5 CFAP68 CFAP96 CHN1 CHODL CHRNA3 CHRNB4 CHRNE CHST7 CLTRN CNNM4 COL16A1 COMMD7 CPNE4 CRYBA4 CTSF CTTNBP2 CYB5D1 D2HGDH DHDH DHRS13 DHRS4 DLG1 DLX3 DMC1 DMRT1 DNAJC28 DNLZ DOK1 DPY19L3 DTWD2 EEF1B2 EEF2 EFCAB13 EHHADH ELFN2 ELP4 EMD EML4 ENOSF1 ENY2 EPHA10 ERG28 ETV5 FAM120AOS FAM174A FAM43A FBN3 FBXL13 FERMT2 FES FGF17 FIBCD1 FOXB2 FOXN2 FREM1 FRK FSTL3 FZD5 GAD2 GALNS GALR3 GANC GAPDHS GDPD1 GGN GLG1 GMPR2 GNPNAT1 GOLGA8B GPAT2 GPR146 GPR75 GPT GRIK5 GSTZ1 H2AC14 HAS2 HBP1 HESX1 HIGD2A HOXC4 HPS1 HSD3B7 HTR1A IL2RB IRF4 IRS4 IRX2 ISLR ITGA6 ITGAV IZUMO4 KCNIP2 KCP KIF27 L3HYPDH LAMTOR2 LDLRAD2 LHFPL1 LHFPL4 LINGO1 LIPT1 LMO2 LMO3 LOXL3 LPAR5 LRAT LRRC34 LRRC37B LRRC4B LRRC9 LYN MAP3K12 MBNL3 METAP1D METTL27 MKNK2 MMP2 MNMIP1 MPND MT1G MYL5 MYO3A MYOD1 NBDY NDUFB11 NEGR1 NFIC NFIX NPAS1 NPFF NPR1 NR6A1 NRG3 NRGN NRL NTM NUDT16L1 NUP54 OLFM1 OPRL1 OPTC PAX2 PAX8 PCDHA1 PCDHA2 PCDHA3 PCDHB12 PCDHB14 PCDHB15 PCDHB2 PCDHB5 PCDHB6 PCDHB7 PCDHB9 PCDHGA1 PCDHGA11 PCDHGA2 PCDHGA4 PCDHGA8 PCDHGB1 PCDHGB2 PCDHGB4 PCSK1 PCYT1B PDE6B PDGFD PDK1 PDZD8 PDZRN3 PERP PGAP3 PGLS PHKA2 PHOSPHO2 PHYHD1 PIGP PIK3IP1 PIP5KL1 PITX3 PLCD4 PLEKHD1 PLIN5 PLTP POLR2H POLR2M POU2F3 PPP1R1C PPP1R9A PPP2R2C PRDM1 PREX1 PRICKLE1 PRIM1 PRR16 PRRT2 QTMAN RABAC1 RACK1 RAMP2 RAPGEFL1 RARA RAX RBM38 RHOH RIGI RIPPLY3 RNLS ROBO2 ROBO3 ROR1 RORB RPH3AL RPL10 RPL10A RPL11 RPL12 RPL14 RPL18 RPL18A RPL19 RPL23 RPL24 RPL29 RPL32 RPL34 RPL35 RPL36 RPL37 RPL37A RPL41 RPL7A RPS10 RPS12 RPS15A RPS19 RPS20 RPS25 RPS27 RPS4X RPS5 RPS9 RTN4RL2 RYR1 S100A1 S100A13 SACK1H SALL1 SALL2 SCN2A SEL1L3 SELENOP SEMA3E SEMA6B SERPINA5 SERPING1 SFXN2 SGPP2 SHANK1 SIRT5 SIX3 SLC14A2 SLC15A2 SLC16A3 SLC24A3 SLC25A18 SLC25A53 SLC27A3 SLC29A3 SLC32A1 SLC35F3 SLC38A7 SLC39A11 SLC67A2 SLIT3 SLITRK1 SLITRK2 SNX24 SPATA20 SPIN2A SPRED3 SPRY2 SRD5A3 SSC5D SSTR2 SSTR3 STAT3 STK31 STRA6 STYX SWSAP1 SYTL1 TBC1D10C TBL1XR1 TBL1Y TCERG1L TCN2 TGFBI TJP3 TLCD1 TLK1 TM7SF2 TMEM132E TMEM165 TMEM80 TNFRSF1A TP53BP1 TPSG1 TRAPPC6A TRIOBP TRPM4 TTLL6 TXNDC16 U2AF1L4 UBE3D UNC119 USP51 VMAC VWA5A WDR72 WIPI1 WNT3 WNT5A XDH XKR7 YBEY ZDHHC14 ZGRF1 ZIC2 ZMAT1 ZMYM5 ZNF101 ZNF135 ZNF229 ZNF350 ZNF354C ZNF425 ZNF431 ZNF439 ZNF441 ZNF492 ZNF501 ZNF502 ZNF528 ZNF563 ZNF57 ZNF572 ZNF585B ZNF605 ZNF626 ZNF680 ZNF708 ZNF730 ZNF829 ZNF835 ZNF880 ZNF891
Column: 12915_2022_1324_MOESM4_ESM.xlsx-Cluster_a_genes__FDR_0_05-Cluster_a_genes
Caption: on day 0 and day 5 were further visualized through unsupervised hierarchical clustering (Fig. **4**)  Additional file 4: Table S2. Transcriptomic analysis of differential gene expression in the K27M (mutant) versus wild type cells. Differentially expressed genes in clusters a-e are shown, with their fold changes and p-value/adjusted p-value. Final sheet shows differential gene expression (log2 fold change) and adjusted p-values for each pairwise sample comparison

Paper: PMC9153095 (part 1 of 3)
